Source: Rummagene, which extracts columns of genes from supplementary tables. Genes are given as human symbols even where the study used another organism, and not in the table's order.

Genes (365): ABL1 ABO ACADM ACHE ACP3 ADAM17 ADAM33 ADH1C ADH5 ADK AGTR1 AGXT AHR AKR1B1 AKR1C1 AKR1C2 AKR1C3 AKT1 ALB ALOX12 ALOX15 ALOX15B AMD1 AMY2A ANGPT1 ANPEP ANXA5 APAF1 APOA2 APP AR ARNT ASAH1 ATG5 ATP1A1 ATP1A2 ATP1A3 ATP1B1 ATP1B2 ATP1B3 ATP2A1 ATXN2 AURKA BACE1 BAD BAK1 BAX BBC3 BCAT2 BCHE BCL2 BCL2L1 BCL2L14 BHMT BID BIK BIRC2 BMP2 BNIP3L BRAF CA12 CA14 CA2 CA9 CARD18 CARD6 CASP1 CASP10 CASP3 CASP4 CASP5 CASP8 CASP9 CAT CBS CCNA2 CCND1 CD209 CD38 CDC42 CDK2 CDK6 CDKN1A CFD CHEK1 CHEK2 CLDN2 CLDN3 CLDN4 CLDN5 CMA1 CRABP2 CRYZ CTNNA1 CTNNB1 CTSK CTSS CXCL5 CYCS CYP11B1 CYP11B2 CYP17A1 CYP19A1 CYP1A1 CYP1A2 CYP1B1 CYP2C19 CYP2C8 CYP2C9 CYP2E1 CYP3A4 DAPK1 DCPS DDC DEDD2 DHFR DHODH DNTT DOT1L DPEP1 DPP4 DTYMK DUSP1 DUSP6 DUT EGFR EGR1 EHMT2 EIF4A1 EIF4E ELANE EPHB4 EPHX2 ERBB4 ESR1 ESR2 ESRRG F10 F11 F2 FABP3 FABP4 FABP6 FABP7 FAS FASLG FDPS FECH FEN1 FGB FGFR1 FKBP1A FKBP1B FOLH1 GART GC GGT1 GLS GM2A GMPR GMPR2 GSK3B GSR GSTA1 GSTA3 GSTM1 GSTM2 GSTP1 GSTT2 HADH HAL HCK HDAC1 HDAC6 HDAC8 HIF1A HINT1 HMGCR HMOX1 HNF4G HNMT HPGD HPGDS HPRT1 HSD11B1 HSD17B1 HSD17B10 HSP90AA1 HTT IDH1 IGF1 IGF1R IL2 INSR ITK JAK2 JAK3 KAT2A KAT2B KDM4A KDR KIF11 KIT KYAT1 LCK LCN2 LIG1 LSS LTA4H LTB MAOB MAP2K1 MAPK1 MAPK10 MAPK14 MAPK3 MAPK8 MAPK9 MAPKAPK2 MAPT MET METAP2 MME MMP12 MMP13 MMP2 MMP3 MMP7 MMP8 MMP9 MPHOSPH8 MTAP MTHFD1 MTOR NAIP NFKB1 NFKBIZ NLRP1 NMNAT1 NOS3 NQO1 NQO2 NR1H2 NR1H3 NR1H4 NR1I2 NR3C1 NR3C2 NT5M OAT PAH PAPSS1 PARP1 PAWR PCK1 PDE3B PDE4B PDE4D PDE5A PDK1 PDK2 PDPK1 PGF PGR PIK3CA PIK3CB PIK3CD PIK3CG PIK3R1 PIM1 PINK1 PKLR PKM PLA2G2A PLA2G3 PLK1 PMAIP1 PNMT POLB POLI POR PPARD PPARG PPIA PPP1CC PPP5C PRKAA1 PRKACA PRKCE PRKN PROCR PTGS1 PTGS2 PTK2 PTPN1 PTPN11 PYCARD PYGL RAB5A RAC1 RAF1 RAP2A RARG RBP4 REN RFK RGS12 RGS17 RGS4 RORA RXRA RXRB S100A9 SCD SCN9A SDSL SEC14L2 SERPINA1 SETD7 SHBG SIRT5 SLC22A3 SMAD3 SNAI1 SOD1 SORD SPR STAT1 STAT3 STAT6 STS SULT1A1 SULT1E1 SULT2A1 SULT2B1 TAP1 TBXA2R TBXAS1 TDP2 TGFBR1 TGM3 THPO THRA THRB TNF TNFRSF10B TNFRSF1B TNFSF10 TOP2B TP53 TRAPPC3 TRDMT1 TTPA TTR TYMS TYR UCK2 UGCG VDR VEGFA WNT3A WNT5A WNT8A XIAP YARS1
Column: 41598_2024_81063_MOESM9_ESM.xlsx-1-Sanguinarine_summarize

Genes (35): AKT1 ASAH1 ATG5 ATP1A1 ATP1A2 ATP1A3 ATP1B1 ATP1B2 ATP1B3 BCL2 CCND1 DHFR DUSP1 EIF4A1 GSK3B HIF1A MAP2K1 MAPK1 MAPK3 MMP7 MTOR NFKB1 PAWR PIK3CA PIK3CB PIK3CD PIK3CG PIK3R1 PRKAA1 SLC22A3 SNAI1 STAT3 TP53 UGCG VEGFA
Column: 41598_2024_81063_MOESM9_ESM.xlsx-1-BATMAN-TCM_37

Genes (10): ACHE BCHE BCL2L1 CDC42 DDC FGB LIG1 PLA2G3 RAC1 RGS17
Column: 41598_2024_81063_MOESM9_ESM.xlsx-1-Binding_DB_10

Genes (68): AHR APP ARNT BAX BBC3 BCL2 BCL2L14 BID BIK BIRC2 BNIP3L CARD18 CARD6 CASP1 CASP10 CASP3 CASP4 CASP5 CASP8 CASP9 CAT CDKN1A CLDN2 CLDN3 CLDN4 CLDN5 CRYZ CTNNB1 CYP1A1 CYP1A2 CYP1B1 CYP2E1 DEDD2 EGR1 FAS FASLG GGT1 GSR GSTA3 GSTP1 HAL HPGDS LTB MAPK1 MAPK3 MAPK8 MAPK9 MMP2 MMP9 NFKBIZ NLRP1 NQO1 PINK1 PMAIP1 POR PRKN PYCARD SNAI1 SOD1 TNF TNFRSF10B TNFRSF1B TNFSF10 TYR WNT3A WNT5A WNT8A XIAP
Column: 41598_2024_81063_MOESM9_ESM.xlsx-1-CTD_77

Genes (47): ALOX12 ALOX15 ALOX15B ANXA5 AR ATXN2 BAK1 BAX BCL2 BCL2L1 BID CASP3 CASP8 CASP9 CYCS CYP1A1 CYP1A2 CYP2C19 CYP3A4 DNTT DUSP1 EHMT2 FEN1 GLS GSTP1 HSD17B10 HTT IDH1 KAT2A KDM4A MAPK1 MAPT MPHOSPH8 NFKB1 PARP1 PKM POLB POLI PPARD RGS12 RGS17 RGS4 SMAD3 STAT6 THPO TP53 VDR
Column: 41598_2024_81063_MOESM9_ESM.xlsx-1-GeneCards_47

Genes (215): ABL1 ABO ACADM ACP3 ADAM17 ADAM33 ADH1C ADH5 ADK AGXT AKR1B1 AKR1C1 AKR1C2 AKR1C3 ALB AMD1 AMY2A ANGPT1 ANXA5 APAF1 APOA2 AR AURKA BACE1 BCAT2 BCHE BHMT BMP2 BRAF CA2 CASP1 CASP3 CBS CCNA2 CD209 CD38 CDK2 CDK6 CFD CHEK1 CMA1 CRABP2 CTNNA1 CTSK CTSS CXCL5 CYP19A1 CYP2C8 CYP2C9 DAPK1 DCPS DHFR DHODH DOT1L DPEP1 DPP4 DTYMK DUSP6 DUT EGFR EIF4E ELANE EPHB4 EPHX2 ERBB4 ESR1 ESR2 ESRRG F10 F11 F2 FABP3 FABP4 FABP6 FABP7 FDPS FECH FGFR1 FKBP1A FKBP1B FOLH1 GART GC GM2A GMPR GMPR2 GSK3B GSR GSTA1 GSTA3 GSTM1 GSTM2 GSTP1 GSTT2 HADH HCK HDAC8 HINT1 HMGCR HNF4G HNMT HPGDS HPRT1 HSD11B1 HSD17B1 HSP90AA1 IGF1 IGF1R IL2 INSR ITK JAK2 JAK3 KAT2B KDR KIF11 KIT KYAT1 LCK LCN2 LSS LTA4H MAOB MAP2K1 MAPK10 MAPK14 MAPK8 MAPKAPK2 MET METAP2 MME MMP12 MMP13 MMP2 MMP3 MMP8 MTAP MTHFD1 NAIP NMNAT1 NOS3 NQO2 NR1H2 NR1H3 NR1H4 NR1I2 NR3C1 NR3C2 NT5M OAT PAH PAPSS1 PCK1 PDE3B PDE4B PDE4D PDE5A PDK1 PDK2 PDPK1 PGF PGR PIM1 PKLR PLA2G2A PNMT PPARD PPARG PPIA PPP1CC PPP5C PRKACA PROCR PTK2 PTPN1 PTPN11 PYGL RAB5A RAF1 RAP2A RARG RBP4 REN RFK RORA RXRA RXRB S100A9 SDSL SEC14L2 SERPINA1 SETD7 SHBG SIRT5 SORD SPR STAT1 STS SULT1A1 SULT1E1 SULT2A1 SULT2B1 TAP1 TGFBR1 TGM3 THRA THRB TRAPPC3 TRDMT1 TTPA TTR TYMS UCK2 VDR YARS1
Column: 41598_2024_81063_MOESM9_ESM.xlsx-1-PharmMapper_218

Genes (8): BAD CYP1A1 CYP1A2 CYP2C19 CYP3A4 RAC1 RGS17 TOP2B
Column: 41598_2024_81063_MOESM9_ESM.xlsx-1-SEA_10

Genes (10): AGTR1 ANPEP ATP2A1 CASP3 CYP1A1 EGR1 HMOX1 PTGS1 TBXA2R VEGFA
Column: 41598_2024_81063_MOESM9_ESM.xlsx-1-STITCH_10

Genes (21): ACHE BAD CA12 CA14 CA9 CHEK2 CYP11B1 CYP11B2 CYP17A1 DHFR HDAC1 HDAC6 HPGD MME PDE5A PLK1 PRKCE SCD SCN9A TBXAS1 TDP2
Column: 41598_2024_81063_MOESM9_ESM.xlsx-1-SwissTargetPrediction_21

Genes (2466): A2ML1 AADACL2 ABAT ABCA13 ABCA8 ABCC5 ABCF3 ABCG1 ABHD10 ABHD13 ABHD3 ABI3BP ABLIM1 ABLIM3 ABRACL ABTB3 ACAD8 ACADSB ACAT2 ACLY ACOT13 ACOT7 ACOT9 ACOX2 ACOX3 ACP3 ACP5 ACSL1 ACTL10 ACTL6A ACTN1 ACTR3C ACVR1 ACVR1C ACVRL1 ACYP1 ADA ADAM10 ADAM23 ADAM28 ADAM33 ADAMTSL4 ADAP1 ADCY4 ADD3 ADH7 ADIG ADIRF ADM ADORA2B ADPGK ADRA2C AFAP1L2 AFG2A AGA AGL AGO2 AGPAT5 AGPS AHNAK2 AHR AIDA AIFM1 AIFM2 AIM2 AKR1B1 AKR1B10 AKT3 ALAD ALDH1A2 ALDH1L1 ALDH3B2 ALDH4A1 ALG1 ALG10 ALG6 ALG9 ALKBH8 ALOX12 ALOX12B ALOX15B ALS2CL AMACR AMFR AMIGO2 ANAPC10 ANGPT2 ANGPTL4 ANKRD12 ANKRD13C ANKRD13D ANKRD22 ANKRD28 ANKRD29 ANKRD35 ANKRD36 ANKRD36C ANKRD37 ANKRD49 ANLN ANO10 ANP32E ANPEP ANXA2R ANXA3 ANXA9 AP1AR APBB1 APCDD1 APOBEC3B APOD APOL1 APOL6 APPL1 AQP3 AQR AR AREG ARFGAP3 ARFGEF1 ARHGAP11A ARHGAP12 ARHGAP21 ARHGAP32 ARHGEF10L ARHGEF9 ARL13B ARL2 ARL6 ARMC1 ARMC8 ARMCX3 ARPC1B ARPP19 ARRB1 ARRDC4 ARSF ARSI ASAP1 ASCC3 ASF1A ASF1B ASPM ASTE1 ATAD1 ATAD2 ATAD5 ATF1 ATG16L2 ATG4D ATG5 ATG9B ATOSA ATP10B ATP13A3 ATP13A4 ATP2B1 ATP2C1 ATP6V1C1 ATP6V1C2 ATPAF1 ATR AURKA AURKB AVPR1B B3GALNT1 B3GALT5 B3GNT3 B3GNT4 B3GNT8 B4GALT4 BACE2 BAD BAG2 BAIAP2 BAMBI BARD1 BARX2 BATF2 BBLN BBOX1 BBX BCAR3 BCAS1 BCAS3 BCKDHB BCL11A BCL11B BCL2L10 BCL2L12 BCLAF3 BCO2 BDKRB1 BDKRB2 BET1 BEX4 BHLHE41 BICD1 BID BIN1 BIN2 BIRC3 BIRC5 BLACAT1 BLM BLOC1S6 BMAL2 BMERB1 BMP2 BNIPL BOC BOD1L1 BORA BPIFC BRAP BRCA1 BRCA2 BRI3BP BRIP1 BRIX1 BRMS1L BSG BSPRY BTN3A2 BTN3A3 BUB1B BUB3 BUD13 C10orf143 C10orf88 C11orf71 C12orf43 C12orf75 C15orf40 C18orf54 C19orf33 C1D C1QBP C1QTNF12 C1orf116 C1orf216 C1orf56 C21orf91 C22orf39 C2orf76 C3orf18 C3orf52 C3orf70 C4orf46 C5 C5orf34 C6orf132 C6orf62 C7orf57 C8orf76 C8orf88 C9orf40 C9orf72 CA12 CA2 CA4 CA9 CAB39L CABLES2 CACHD1 CACNA1S CACNA2D2 CACNA2D3 CADPS2 CALML3 CALML5 CALU CAMK2D CAMK2N1 CAMTA1 CAPN10 CAPN12 CAPN15 CAPN5 CAPNS2 CARD14 CARD18 CARD6 CARD8 CASP6 CASTOR1 CAVIN2 CBFB CBLC CBR3 CBX3 CC2D1A CCDC127 CCDC138 CCDC15 CCDC28A CCDC50 CCDC69 CCDC71L CCDC77 CCDC88A CCDC88B CCDC93 CCDC9B CCL20 CCL26 CCNA2 CCNB1 CCND1 CCNE1 CCNE2 CCNJL CCNL1 CCNYL1 CCPG1 CD109 CD177 CD1A CD1C CD207 CD24 CD274 CD320 CD58 CD82 CD83 CDA CDC14B CDC20 CDC23 CDC25A CDC25B CDC25C CDC37L1 CDC40 CDC42BPB CDC42EP5 CDC42SE2 CDC45 CDC6 CDC7 CDC73 CDCA2 CDCA3 CDCA5 CDCA7 CDCA7L CDCA8 CDH13 CDH3 CDHR1 CDK1 CDK16 CDK2 CDK7 CDKN2A CDKN2AIP CDKN2C CDKN3 CDT1 CDYL CEACAM1 CEACAM19 CEACAM5 CEACAM6 CEACAM7 CEBPG CELSR3 CEMIP2 CENPA CENPE CENPF CENPH CENPI CENPK CENPN CENPQ CENPU CENPV CENPW CEP162 CEP192 CEP55 CEP57 CEP63 CEP72 CEP76 CEP78 CEP83 CEP97 CERS3 CERS4 CERT1 CES2 CFAP20DC CFAP251 CFB CFD CFH CFHR2 CFL2 CGN CGRRF1 CH25H CHAC2 CHAF1A CHAF1B CHAMP1 CHEK1 CHIC2 CHL1 CHMP2B CHMP6 CHST11 CHST15 CHST4 CHST7 CHUK CIAO3 CIART CIBAR1 CIMAP1D CIP2A CISD2 CITED2 CITED4 CKAP2L CKAP5 CKS1B CKS2 CLCA2 CLCA4 CLDN1 CLDN8 CLEC10A CLEC2B CLEC4A CLGN CLIC3 CLIP2 CLMN CLNS1A CLTB CLTRN CMAS CMKLR2 CMPK2 CMSS1 CMTM8 CNFN CNGA1 CNN3 CNNM3 CNOT12 CNTLN CNTRL COBL COL12A1 COL5A3 COL9A2 COLEC11 COMMD2 COMTD1 COP1 COPG1 COPG2 COQ10A COQ3 COQ6 CORO1B CORO1C COX17 COXFA4L3 CPA4 CPA6 CPD CPEB2 CPEB4 CPLANE2 CPNE8 CPOX CPPED1 CPSF6 CPTP CRABP2 CRADD CRAT CRCT1 CREM CRISP2 CRISP3 CRISPLD1 CRNKL1 CRNN CROT CRTAP CRYAB CRYBG2 CRYL1 CRYM CRYZ CSF3 CSGALNACT2 CSRNP1 CST6 CTBS CTDP1 CTF1 CTHRC1 CTPS1 CTSC CTSL CTSV CTTNBP2 CTTNBP2NL CUEDC1 CUL1 CUL2 CUL4B CUTC CWH43 CXCL1 CXCL14 CXCL16 CXCL17 CXCL8 CXCR2 CYP20A1 CYP24A1 CYP26B1 CYP27B1 CYP2A13 CYP2B6 CYP2C18 CYP2C9 CYP2J2 CYP3A5 CYP4B1 CYP4F12 CYP4F22 CYP4X1 CYSRT1 CYSTM1 DAAM1 DACH1 DAP DAPK1 DAPL1 DBF4 DCAF17 DCBLD1 DCK DCLRE1B DCP1B DCP2 DCPS DCTD DDIAS DDIT4 DDX20 DDX55 DDX60 DEFB1 DEGS1 DEGS2 DENND1A DEPDC1 DEPDC1B DEPTOR DERL1 DERL2 DGAT2 DHFR DHRS1 DHRS2 DHRS9 DISP1 DLGAP5 DLK2 DLX3 DMKN DNA2 DNAAF10 DNAAF11 DNAAF2 DNAJB1 DNAJB14 DNAJB4 DNAJB9 DNAJC17 DNAJC9 DNASE1L3 DNM1 DNM3 DNMT1 DOCK11 DOK2 DONSON DPCD DPP4 DPYSL2 DRAM2 DSC2 DSG1 DSG2 DSG3 DTD2 DTL DTNBP1 DTX1 DTX3L DUOX1 DUOX2 DUOXA1 DUOXA2 DUS4L DUSP10 DUSP12 DUSP14 DUSP6 DYNC1I2 DYNC1LI1 DYNLT2B DYRK2 DYSF DZIP1L DZIP3 E2F1 E2F7 E2F8 ECHDC2 ECHDC3 ECI2 ECM1 ECT2 EDAR EDN3 EED EEF1E1 EEIG2 EFCAB7 EFHC2 EFNA1 EFNA5 EGFL6 EGLN3 EHD2 EHD3 EHF EHHADH EID1 EID3 EIF4E3 EIF5A EIF5A2 ELAC1 ELAVL1 ELAVL2 ELFN1 ELL3 ELOVL4 ELOVL6 ELP4 ELP5 EMD EME2 EMILIN3 EML3 EML6 EMP1 ENDOD1 ENDOU ENG ENPP7 ENTPD7 ENTREP1 ENY2 EPB41L1 EPB41L2 EPB41L3 EPHA1 EPHA2 EPHB6 EPHX2 EPHX3 EPS8 EPS8L1 EPS8L3 EPSTI1 ERCC3 ERCC6L EREG ERI1 ERN2 ERRFI1 ERVMER34-1 ESCO1 ESM1 ESPL1 ESRRA ETHE1 ETS2 ETV7 EVA1C EVPL EVPLL EXO1 EXOC2 EXOC5 EXOC6 EXOC8 EXPH5 EXTL2 EYA2 EZH2 EZR F10 F12 F3 F8 FAHD1 FAIM FAM110C FAM111B FAM167A FAM171A2 FAM20A FAM216A FAM217B FAM241B FAM24B FAM3B FAM3C FAM3D FAM43A FAM47C FAM50B FANCE FANCF FANCG FANCI FANK1 FAR1 FARP1 FAS FASTKD2 FASTKD3 FBXL16 FBXL4 FBXO16 FBXO2 FBXO22 FBXO30 FBXO32 FBXO45 FBXO5 FBXW9 FCER1A FCGBP FEM1B FEN1 FEV FEZ1 FGD4 FGFBP1 FGR FHIP1A FHL2 FHOD3 FIGNL1 FIRRM FKBP5 FLG FLRT3 FLVCR1 FMO2 FNBP1L FNDC3B FNDC4 FOXC1 FOXD1 FOXF2 FOXM1 FOXN1 FOXP2 FPGT FRAT2 FRK FRMD4A FRMD6 FST FTH1 FUCA2 FUT3 FXR1 FYTTD1 FZD10 FZD6 FZD7 G0S2 G2E3 GAA GABPB1 GABRP GAD1 GADD45G GALC GALNT14 GALNT2 GALNT5 GALNT7 GAS2L3 GAS7 GATA3 GATA6 GBGT1 GBP3 GBP4 GBP6 GCA GCAT GCH1 GCLM GCNT2 GCNT3 GDAP2 GDE1 GDPD3 GEMIN2 GEMIN5 GET1 GFPT1 GGH GGT1 GGT6 GGTLC1 GGTLC2 GINS1 GINS3 GJB1 GJB2 GJB6 GK GK3 GLCE GLIPR1 GLTP GLUD1 GLUL GMCL1 GMDS GMNN GMPR2 GMPS GNA15 GNAL GNB1 GNE GNPDA2 GNPNAT1 GOLGA2 GOLIM4 GOLT1B GOPC GORAB GPAM GPATCH2 GPATCH3 GPD1L GPN3 GPNMB GPR137B GPR157 GPR15LG GPR160 GPR19 GPR27 GPRASP3 GPRIN2 GPSM1 GPSM2 GPX3 GPX8 GRAMD2A GRAMD2B GRB10 GREB1 GRHL1 GRHL3 GRIK5 GSAP GSDME GSTA1 GSTA4 GTF2E1 GULP1 GXYLT1 GXYLT2 GYG1 GYPC GYS2 GZF1 GZMA H1-1 H1-2 H2AC6 H2BC12 H2BC12L H2BC21 H2BC5 H2BC9 H3C1 H3C11 H3C2 H3C3 H3C7 H3C8 HACL1 HAS2 HAT1 HAUS1 HAUS5 HAUS6 HBB HBD HBS1L HCAR3 HCN3 HDDC3 HDGFL3 HDIP1 HELLS HENMT1 HERC5 HEXB HFE HIBADH HIBCH HIC2 HILPDA HINT3 HJURP HLA-F HLTF HMCES HMGB3 HMMR HMOX1 HNRNPF HNRNPR HOMER3 HOOK1 HOPX HORMAD1 HOXA10 HOXA13 HOXB13 HOXB8 HOXC5 HOXC6 HOXC8 HOXD10 HOXD11 HOXD13 HOXD8 HPGD HPGDS HPS3 HPSE HR HS2ST1 HS3ST6 HS6ST2 HSD17B1 HSD17B11 HSD17B6 HSD3B7 HSF2 HSPA13 HSPA2 HSPB2 HSPB8 HSPBAP1 HSPH1 HTR4 HTRA1 HYLS1 ICE2 ID3 ID4 IDE IDO1 IFFO2 IFI27 IFI44 IFI44L IFI6 IFIT1 IFIT3 IFIT5 IFNLR1 IFT70A IFT80 IFTAP IGDCC3 IGFBP3 IGFBP6 IGFL1 IGSF22 IKBIP IL13RA1 IL15 IL15RA IL17C IL17RD IL18 IL1R2 IL1RAP IL1RN IL20RA IL20RB IL22RA1 IL24 IL33 IL36G IL36RN IMMP1L IMMP2L IMPACT INA ING3 INKA1 INPP4A INPP5F INPP5J INSIG1 INSYN1 INTS2 INTS7 IRAK1BP1 IRAK3 IRF1 IRF2BP1 IRF7 IRF9 IRX2 ISG15 ISG20 ISL1 ITGA6 ITGB1 ITGB1BP1 ITGB3BP ITM2C ITPR2 IVD IVL JADE3 JAKMIP3 JKAMP JMY KAT2B KATNA1 KATNAL1 KBTBD12 KBTBD7 KBTBD8 KCND3 KCNJ15 KCNK5 KCNK6 KCNK7 KCNQ1 KCNS3 KCTD12 KDELR3 KDM7A KDSR KIAA1586 KIF11 KIF14 KIF15 KIF16B KIF18A KIF18B KIF1C KIF20A KIF21A KIF23 KIF2A KIF2C KIF3A KIF4A KIFAP3 KIFC1 KIN KIR2DL2 KIR2DL5A KIR2DS2 KLB KLC3 KLF4 KLF7 KLF8 KLHDC7B KLHDC8B KLHDC9 KLHL15 KLHL17 KLHL3 KLHL5 KLHL7 KLK10 KLK11 KLK12 KLK13 KLK5 KLK6 KLK7 KLK8 KNTC1 KPNA1 KPNA3 KRABD1 KRABD4 KRCC1 KREMEN2 KRT1 KRT10 KRT13 KRT14 KRT15 KRT16 KRT18 KRT2 KRT24 KRT25 KRT31 KRT32 KRT4 KRT6B KRT78 KRT80 KRTAP4-5 KRTDAP L3HYPDH L3MBTL3 L3MBTL4 LACTB2 LAD1 LAMC1 LAMC2 LAMC3 LAMP3 LANCL3 LAP3 LAPTM4B LARS2 LCE3D LCN15 LCN2 LDAF1 LDHC LDLRAD3 LDLRAD4 LDOC1 LEAP2 LEF1 LGALSL LGR6 LHFPL2 LHPP LHX2 LIMA1 LIN9 LIPG LIPH LLGL2 LMCD1 LMNB1 LMNB2 LMO7 LMTK1 LOC100507221 LOX LOXL4 LPAR5 LPCAT2 LPCAT4 LPGAT1 LRG1 LRIF1 LRIG1 LRP8 LRR1 LRRC4 LRRC56 LRRC58 LRRC61 LRRC72 LRRC75B LRRC8B LRRC8D LRRC8E LRRCC1 LRRK2 LSG1 LSM10 LSM5 LSM6 LSM8 LTB LTB4R LURAP1L LXN LY6D LY6G6C LY6K LY75 LYAR LYLDT1 LYN LYNX1 LYPD3 LYPD5 LYRM7 LYSET LYSMD2 LZTFL1 MAB21L3 MAB21L4 MACC1 MACIR MACROD1 MACROD2 MAD2L1 MAD2L1BP MADCAM1 MAFB MAGEF1 MAGOHB MAL MALL MALT1 MAML3 MAN2A1 MANEAL MAOA MAP2K1 MAP3K10 MAP4K3 MAP7D2 MAPDA MAPK10 MAPKAPK3 MAPKAPK5 MAPRE1 MARCKSL1 MASTL MATCAP2 MBD4 MBOAT2 MBTPS1 MCAM MCM10 MCM2 MCM3 MCM4 MCM6 MCM8 MCM9 MCOLN1 MCTP1 MDN1 ME1 ME3 MED16 MED23 MED30 MELK MERTK MEST METRNL METTL18 METTL21A METTL4 METTL8 MFAP2 MFAP3 MFHAS1 MFN1 MFSD2A MFSD6L MGLL MGME1 MIB1 MICB MIIP MINPP1 MIPEP MIS18A MIX23 MKI67 MLF1 MLLT11 MMD MMP1 MMP10 MMP12 MMP28 MMP3 MNAT1 MND1 MNMIP1 MOB1B MOCOS MOCS2 MORC4 MORN2 MOSPD2 MPHOSPH9 MPP3 MPPED2 MPST MPV17L MPZL2 MPZL3 MRAP2 MREG MRGBP MROH6 MRPL13 MRPL15 MRPL19 MRPL4 MRPL42 MRPL52 MRPS10 MRPS16 MRPS28 MRPS9 MS4A7 MSANTD2 MSANTD3 MSH2 MSH6 MSL2 MSRB1 MTAP MTCP1 MTF2 MTFR1 MTFR2 MTHFD2 MTLN MTMR4 MTMR6 MTPAP MTR MTRR MTURN MUC15 MUC20 MUC3B MUC6 MUC8 MVB12A MVK MX1 MX2 MXD1 MYB MYBBP1A MYBL2 MYC MYCL MYEOV MYH10 MYH14 MYL5 MYLIP MYNN MYO1B MYO1E MYO3A MYO5A MYO5C MYO6 MYOM2 MYZAP MZT1 N4BP2 NAA50 NABP1 NADK2 NAIP NANP NAP1L2 NAP1L5 NAPEPLD NARS2 NASP NAT1 NAT16 NBEAL2 NCAPG NCAPG2 NCAPH NCBP2AS2 NCEH1 NCF2 NCOA1 NDC1 NDC80 NDRG4 NEBL NECAB2 NEDD1 NEDD4 NEDD4L NEFH NEFL NEK2 NEK6 NETO2 NEU1 NEURL1B NFE2L3 NFIL3 NFKB1 NFU1 NFXL1 NGEF NHLH2 NHSL1 NINJ2 NIPAL4 NIPBL NIPSNAP2 NKG7 NLRC5 NMD3 NMNAT3 NMU NNAT NNT NOA1 NOD2 NOL3 NOM1 NOVA1 NOXA1 NPB NPL NPNT NR1D2 NR1H2 NR2C2AP NR4A2 NRAS NRBF2 NRIP1 NRIP3 NRTN NSD2 NSG1 NSMCE4A NT5DC1 NTAQ1 NTS NUCB1 NUCB2 NUDCD1 NUDT14 NUDT16 NUDT18 NUF2 NUP107 NUP155 NUP35 NUP42 NUP62CL NUS1 NUSAP1 NUTM1 NYNRIN OAS1 OAS2 OAS3 OASL OBI1 OCA2 OCLN ODC1 OIP5 OLFM1 OLFM4 OPA1 OPLAH OPN3 OPTC ORC6 OSBPL11 OSR2 OSTM1 OTUD6B OVOL1 OXCT1 OXR1 P2RX4 P2RY1 P2RY2 P4HA1 PADI1 PAFAH1B3 PAIP1 PAIP2B PAK2 PAK6 PALB2 PAMR1 PAPSS2 PAQR5 PAQR6 PAQR7 PARD3 PARP1 PARP12 PARP14 PARP2 PARP8 PARP9 PARPBP PAWR PAX9 PBK PBX3 PC PCBD1 PCBP4 PCDH1 PCDHB14 PCGF5 PCGF6 PCLAF PCOLCE2 PCP4L1 PCTP PDCD7 PDE10A PDIA4 PDK1 PDLIM2 PDP1 PDSS1 PDZD8 PDZK1IP1 PDZRN3 PEAR1 PELI2 PENK PEX13 PEX16 PEX7 PFN2 PGAP1 PGAP4 PGBD1 PGBD2 PGLYRP4 PGM3 PGR PGRMC1 PHC3 PHF20L1 PHLDA1 PHLDB3 PHOSPHO2 PHYHD1 PHYHIP PI15 PI3 PICK1 PIGA PIGC PIGN PIGX PIK3CA PIK3R1 PIK3R3 PIM1 PIMREG PIN1 PIP5K1C PIR PITX1 PJA2 PKDCC PKIA PKIB PKP1 PKP2 PLA2G3 PLA2G4A PLA2G4F PLA2R1 PLAAT4 PLAT PLAU PLAUR PLBD1 PLCH2 PLD1 PLEKHA7 PLEKHF1 PLEKHF2 PLEKHG1 PLEKHG4 PLEKHH3 PLGRKT PLIN3 PLK4 PLLP PLOD2 PLRG1 PLSCR1 PLSCR4 PMAIP1 PNLIPRP3 PNMA1 PNP PNPLA4 PNPT1 POC5 POF1B POGLUT2 POLA1 POLE2 POLE4 POLQ POLR3K POMT2 POP1 POT1 POU2F3 POU4F1 POU5F1B PPARD PPAT PPFIA3 PPID PPIF PPIL4 PPL PPM1D PPM1L PPP1R14C PPP1R15A PPP1R16A PPP1R26 PPP1R3C PPP3R1 PRAC1 PRAP1 PRC1 PRIM1 PRIMA1 PRKDC PRKRA PRMT6 PRNP PROCR PRPH PRPS1 PRPS2 PRR15L PRRG1 PRRG2 PRSS2 PRSS22 PRSS27 PRSS3 PRTFDC1 PRXL2C PSAT1 PSCA PSIP1 PSMB9 PSMD12 PSME3 PSMG1 PSRC1 PSTPIP2 PTAR1 PTCD2 PTCRA PTER PTGR3 PTHLH PTK2 PTK6 PTP4A1 PTPRCAP PTPRK PTPRN PTPRZ1 PUSL1 PXDN PXYLP1 PYCARD PYGL QRICH2 QSOX1 RAB11FIP1 RAB11FIP2 RAB14 RAB17 RAB27B RAB29 RAB33B RAB37 RAB38 RAB39A RAB3IL1 RAB7B RAD17 RAD21 RAD51AP1 RAD54B RAD54L RADIL RAET1E RAI14 RAI2 RAPGEF3 RAPGEFL1 RARG RASAL1 RASIP1 RASSF10 RASSF7 RASSF9 RAVER1 RBBP4 RBKS RBM12B RBM20 RBM5 RBMXL1 RBP1 RBP7 RCC1 RCN2 RDH12 RDH16 REC114 RECQL REEP1 REEP2 REEP3 REEP6 REM1 RESF1 RFC3 RFC4 RFC5 RFK RFX5 RFX7 RGS1 RGS2 RGS20 RHBDF2 RHBDL2 RHCG RHEBL1 RHOBTB3 RHOD RHOF RHPN2 RIBC2 RICTOR RIGI RIOK2 RIOK3 RIPPLY3 RIT1 RMI1 RMI2 RMND5B RNASEH2A RNF114 RNF125 RNF128 RNF144A RNF145 RNF19B RNF212 RNF213 ROBO2 ROGDI RPA2 RPA3 RPAP3 RPGRIP1L RPL39L RPN1 RPP40 RPS6KA2 RPS6KA3 RPS6KB2 RPS6KC1 RPTN RRAGB RRAGD RRAS2 RRM1 RRM2 RRN3 RRP15 RSAD2 RSBN1 RSF1 RSKR RSPH1 RSRC1 RTKN2 RTN4IP1 RTP4 RUFY3 RUVBL1 RYK RYR1 S100A12 S100A14 S100A7 S100A9 S100PBP SACK1A SACK1C SACK1D SACK1F SACK1G SACS SALL3 SAMD11 SAMD5 SAMD8 SAMD9 SAMD9L SASH1 SASS6 SATB1 SATB2 SAV1 SAXO6 SBF1 SBSN SCEL SCMH1 SCML1 SCNN1B SCNN1G SCO1 SCO2 SCOC SCRIB SDR16C5 SDR9C7 SEC22A SEC24D SEL1L SEL1L3 SELENBP1 SELENOI SELENOP SELENOT SEMA4A SEPSECS SEPTIN11 SERPINB1 SERPINB11 SERPINB13 SERPINB2 SERPINB4 SERPINE2 SERPINH1 SERPINI1 SESN2 SESTD1 SETD6 SETD9 SFMBT2 SFTA2 SFTPD SGMS2 SGPP2 SH2D3A SH3BGRL2 SH3GLB2 SH3RF1 SH3RF2 SH3TC1 SHCBP1 SHISA2 SHOC1 SHOX2 SHROOM2 SHROOM3 SIK1 SIMC1 SIX4 SKA1 SKIL SLC12A6 SLC15A1 SLC15A2 SLC15A3 SLC16A1 SLC16A14 SLC16A6 SLC16A7 SLC16A9 SLC18B1 SLC20A1 SLC22A14 SLC22A15 SLC22A17 SLC22A3 SLC24A3 SLC25A10 SLC25A17 SLC25A19 SLC25A32 SLC25A33 SLC25A43 SLC27A2 SLC27A4 SLC27A6 SLC29A3 SLC2A1 SLC2A6 SLC33A1 SLC35A5 SLC35C1 SLC35F2 SLC36A4 SLC37A2 SLC38A1 SLC38A12 SLC38A6 SLC39A10 SLC39A11 SLC39A2 SLC40A1 SLC41A2 SLC44A3 SLC45A4 SLC46A2 SLC52A3 SLC5A1 SLC67A1 SLC6A14 SLC6A8 SLC7A2 SLC9A9 SLCO2A1 SLCO4A1 SLFN11 SLFN13 SLFN5 SLPI SLURP1 SMAD7 SMAGP SMARCD3 SMC2 SMC4 SMC6 SMCO4 SMIM13 SMIM14 SMIM19 SMIM20 SMIM29 SMIM3 SMIM5 SMO SMPD2 SMS SMU1 SMYD2 SMYD3 SNAI2 SNAPC1 SNRNP25 SNRNP48 SNX10 SNX16 SNX21 SNX30 SNX4 SNX9 SOAT1 SORBS2 SORCS2 SOSTDC1 SOWAHC SOX15 SOX7 SP100 SP110 SP6 SPA17 SPAG17 SPAG5 SPART SPAST SPATA18 SPC25 SPDL1 SPIDR SPIN4 SPINK2 SPINK5 SPINK6 SPINK7 SPIRE1 SPMIP4 SPNS2 SPOPL SPP1 SPRED1 SPRR1A SPRR1B SPRR2B SPRR3 SPRTN SPRY2 SPTLC2 SPTLC3 SPTSSB SRBD1 SRGAP2C SRP54 SRR SRSF10 SRSF6 SSBP2 SSH3 SSR3 SSX2IP ST3GAL1 ST3GAL6 ST6GAL1 ST6GALNAC1 STAG1 STAG2 STARD3NL STARD4 STARD5 STAT1 STEAP1 STIL STIM2 STK17B STN1 STON1 STON2 STOX2 STRBP STRIP2 STS STX19 STXBP1 STXBP5 SULT1B1 SULT1E1 SULT2B1 SUPT16H SUSD2 SUSD4 SUV39H1 SUV39H2 SVIP SYCP2 SYNC SYNCRIP SYNGR1 SYNGR3 SYNM SYTL5 TAB1 TACC3 TAF12 TAF1A TAF1B TAF2 TAF3 TAF5 TAF5L TAP1 TBC1D10C TBC1D15 TBC1D17 TBC1D2 TBC1D23 TBK1 TBL1XR1 TBL3 TBX3 TC2N TCAIM TCEAL3 TCEAL8 TCF19 TCFL5 TCN2 TDRD3 TDRD7 TEDC2 TEFM TENM2 TENT5A TENT5B TET2 TEX13B TEX30 TF TFAM TFAP2E TFCP2L1 TGFBI TGFBR3 TGM1 TGM3 TGM5 THAP1 THAP10 THAP8 THBD THG1L THNSL1 THNSL2 THOC6 THSD4 THSD7B THYN1 TICAM1 TICRR TIFA TIGD1 TIMELESS TIMM17A TINCR TIPE1 TIPIN TJP3 TK1 TLCD1 TLCD2 TLCD4 TLE2 TLR1 TLR2 TLR3 TM7SF2 TMA16 TMCO4 TMEM106B TMEM106C TMEM107 TMEM115 TMEM116 TMEM120A TMEM125 TMEM129 TMEM131L TMEM132C TMEM14A TMEM150A TMEM154 TMEM158 TMEM184A TMEM185A TMEM187 TMEM192 TMEM229B TMEM230 TMEM243 TMEM260 TMEM263 TMEM273 TMEM38B TMEM39A TMEM40 TMEM45A TMEM45B TMEM52B TMEM53 TMEM61 TMEM64 TMEM68 TMEM79 TMEM8B TMEM91 TMEM97 TMOD3 TMPO TMPRSS11B TMPRSS11D TMPRSS11E TMSB15B TMTC3 TMX1 TNC TNFAIP3 TNFAIP8 TNFRSF21 TNFSF9 TNNT1 TNS3 TOM1 TOP2A TOP3B TOPBP1 TOPORS TOX2 TP53AIP1 TP53I3 TP53INP2 TP53RK TP63 TPD52L1 TPM2 TPRG1 TPRN TPSAB1 TPSB2 TPST1 TPX2 TRAK2 TRAPPC5 TRIM16 TRIM22 TRIM23 TRIM32 TRIM37 TRIM59 TRIM6 TRIM68 TRIP13 TRMT10A TRMT11 TRMT13 TRMT2A TRMT61B TRPS1 TSC22D4 TSEN15 TSHZ1 TSLP TSN TSPAN11 TSPAN12 TSPAN5 TSPAN6 TST TTC12 TTC13 TTC31 TTC32 TTC33 TTC39A TTC8 TTC9 TTI1 TTK TTLL7 TUBB2A TUBGCP4 TUBGCP5 TUSC3 TWF2 TWIST2 TWSG1 TXNDC12 TXNDC16 TYMS TYSND1 TZMP1 U2SURP UBA5 UBE2D1 UBE2Q2 UBE2S UBE2T UBFD1 UBN1 UBQLN2 UBTD2 UBXN2B UBXN7 UGT8 UHRF1 ULBP2 ULK3 UPK1A UPK3B UPP1 UPRT URB2 USH1G USP1 USP13 USP18 USP24 USP37 USP46 USP5 UST VAMP2 VANGL2 VASN VAV3 VDAC1 VEGFA VILL VIRMA VMP1 VOPP1 VPS37A VRK1 VSIG10L VSIG2 VSIR VSNL1 VTI1B WARS1 WASF1 WASF3 WBP11 WDFY1 WDHD1 WDR24 WDR36 WDR53 WDR76 WFDC5 WIPI1 WNT4 WRAP73 XAF1 XG XKRX XPO4 XPO5 XPR1 XRN1 XRN2 YEATS4 YOD1 YWHAH ZBED2 ZBED8 ZBTB10 ZBTB2 ZBTB3 ZBTB41 ZBTB43 ZBTB7C ZBTB8A ZC3H7A ZDBF2 ZDHHC21 ZDHHC23 ZDHHC4 ZDHHC8 ZFAND6 ZFR2 ZG16B ZIC2 ZMAT5 ZNF134 ZNF136 ZNF165 ZNF180 ZNF185 ZNF195 ZNF200 ZNF219 ZNF22 ZNF227 ZNF256 ZNF26 ZNF264 ZNF268 ZNF280C ZNF281 ZNF283 ZNF284 ZNF30 ZNF320 ZNF329 ZNF331 ZNF334 ZNF350 ZNF367 ZNF394 ZNF415 ZNF419 ZNF426 ZNF430 ZNF431 ZNF436 ZNF439 ZNF45 ZNF468 ZNF485 ZNF493 ZNF502 ZNF506 ZNF519 ZNF524 ZNF526 ZNF541 ZNF547 ZNF551 ZNF559 ZNF565 ZNF567 ZNF57 ZNF570 ZNF607 ZNF608 ZNF624 ZNF625 ZNF654 ZNF662 ZNF665 ZNF667 ZNF677 ZNF680 ZNF682 ZNF687 ZNF703 ZNF750 ZNF780A ZNF786 ZNF793 ZNF805 ZNF823 ZNF836 ZNF844 ZNF879 ZNF883 ZNRF2 ZSCAN18 ZSCAN2 ZSCAN26 ZSCAN31 ZWILCH ZYG11A ZYG11B ZYX ZZZ3
Column: 41598_2024_81063_MOESM11_ESM.xlsx-Sheet1-WGCNA_CA

Paper: PMC11605095 (part 1 of 2)
